Paper: PMC11148639
Gene lists read by software from the paper's tables and supplementary files (Rummagene). Names were converted to human gene symbols, whatever the organism studied; row order is not kept.

Column: mmc1.pdf-1-CD28; mmc3.pdf-35-CD28
Genes (14): B3GAT1, CCR4, CCR7, CD27, CD274, CD8A, CTLA4, CXCR5, DPP4, ICOS, ITGAE, KIR3DL2, KLRB1, KLRG1

Column: mmc1.pdf-7-Unnamed_2; mmc3.pdf-41-Unnamed_2
Genes (6): AGR2, CLEC4C, DRAXIN, IL17D, KLK6, TPSAB1

Column: mmc1.pdf-21-CCR4; mmc3.pdf-55-CCR4
Genes (17): CCR7, CD27, CD274, CD28, CD38, CPT1A, CTLA4, CXCR3, DPP4, ENTPD1, FAS, HK2, IL7R, KIR3DL2, KLRB1, KLRG1, VDAC1
